Paper: PMC5112497
Gene lists read by software from the paper's tables and supplementary files (Rummagene). Names were converted to human gene symbols, whatever the organism studied; row order is not kept.

Column: PHY2-4-e13019.nxml--Markers
Caption: of macrophage‐specific markers was obtained from studies of human adipose tissue (Capel et al. **2**)  List of markers used in the studyMaCCL22CD68CD163CHIT1CRABP2CSF1RGLAGM2AIL1RNLILRB4LIPAMRC1MSR1PLA2G7PLA2G15SIGLEC1SLC38A6M1‐likeTNFIL8COX20IL6IL1BITGAXTLR4CCR2M2‐likeTGFB1CCL18ITGB5T cellsCD4CD8ATBX21GATA3FOXP3MAMPLIN2
Genes (35): CD163, PLA2G7, CSF1R, PLIN2, PLA2G15, MSR1, LIPA, SIGLEC1, CCR2, TBX21, TNF, ITGAX, IL1B, TGFB1, IL6, CD4, MRC1, SLC38A6, CHIT1, CD8A, TLR4, GM2A, FOXP3, GLA, CXCL8, CCL22, CCL18, CD68, SGCG, GATA3, ITGB5, CRABP2, LILRB4, COX20, IL1RN
